Paper: PMC10907636
Source: Rummagene, which extracts columns of genes from supplementary tables. Genes are given as human symbols even where the study used another organism, and not in the table's order.

Column: 41419_2024_6560_MOESM7_ESM.pdf-0-Genes
Genes (18): CASP2 CCT8 CORO1B CRK CRKL CTAG1A DNAJB1 GIGYF2 HSPA6 HSPA8 KRT77 NUDC PDLIM5 RPL18A RUVBL1 SQSTM1 TP53 VCPIP1

Column: 41419_2024_6560_MOESM7_ESM.pdf-1-Unnamed_1
Genes (21): ANXA2 BAG3 CNN3 CSTB CTTN DUT EFHD2 GSR IMPDH2 LGALS1 MAGEA4 NPM1 PFAS RPL27 RPS12 RPS27A SUGT1 TDRD12 TPM4 TXN UCHL1

Column: 41419_2024_6560_MOESM7_ESM.pdf-2-Unnamed_1
Genes (20): ALB DHX9 DNAJB6 DVL2 ETFA FASN HCFC1 LMNA NONO PHB1 PLEC PRKDC RPL32 RPS25 SAP30BP SLC25A5 SRP14 STIP1 TUBB6 YWHAE

Column: 41419_2024_6560_MOESM7_ESM.pdf-3-Unnamed_1
Genes (22): AHNAK ARPC4 DLD DSP FLNA FLNC HNRNPM KRT1 KRT10 KRT17 KRT4 PAIP1 PC PGK1 PKM RPS14 RPS2 RPS3 RPS3A TMF1 TUFM UBE2L3

Column: 41419_2024_6560_MOESM7_ESM.pdf-4-Unnamed_1
Genes (22): AHCY AHNAK2 AZGP1 FLNB GAPDH GART HSPH1 JUP MCCC2 NPEPPS PCCA RPL13A RPL22 RPL3 RPL34 RPL7 RPL7A RPS18 RPS23 SHMT2 SON TCP1

Column: 41419_2024_6560_MOESM7_ESM.pdf-5-Unnamed_1
Genes (18): AKAP12 CCT3 CCT7 CPS1 FHL1 FKBP4 H1-5 HNRNPL MYH9 PCBP2 PSMC2 RPL24 RPL6 RPS7 RPSA TGM1 TTC1 XPNPEP3

Column: 41419_2024_6560_MOESM7_ESM.pdf-6-Unnamed_1
Genes (17): ANXA1 CAND1 CCT6A EEF1G EIF5 GSDMA HSPD1 MAP4 NUCLEOLIN RPN1 S100A8 TLN1 TMEM33 TUBB VARS1 WARS1 YARS1

Column: 41419_2024_6560_MOESM7_ESM.pdf-7-Unnamed_1
Genes (22): ACACB ADAR ARPC1B ARPC2 EIF4G2 FUS GLRX HLA-B HSPA9 HSPB1 KRT14 KRT16 KRT5 KRT82 MCCC1 MSN NUP214 RECQL RPL8 SDCBP TPR VCL

Column: 41419_2024_6560_MOESM7_ESM.pdf-8-Unnamed_1
Genes (22): ACACA ACOT7 ATP1A1 ATP5F1A CCT4 CFL1 CS DECR1 DSC3 EIF4A1 ENO1 KPRP KRT6B KRT78 LGALS7 PKP1 PRDX1 PSMD14 RARS1 RBM14 TSSK4 YWHAQ

Column: 41419_2024_6560_MOESM7_ESM.pdf-9-Unnamed_1
Genes (21): AHSA1 APOC3 ARF4 CCT2 CNN2 CSRP1 DCD EEF2 ELAVL1 EPRS1 FHL2 H4C1 HSPA5 KPLCE PAICS PFN1 RPL14 S100A11 SRSF2 TAGLN2 TGM3

Column: 41419_2024_6560_MOESM7_ESM.pdf-10-Unnamed_1
Genes (15): ACTN1 BLMH DNAJA1 DYNC1H1 EIF2A HADHA PDIA3 PDLIM7 PPIB PRDX6 RACK1 SERF2 SUB1 USP5 VIM

Column: 41419_2024_6560_MOESM7_ESM.pdf-11-Unnamed_1
Genes (20): ACTR2 ATP2A2 CAT CPNE1 CSE1L DRG1 GCN1 HNRNPK HNRNPU KRT13 KRT9 LDHA MVP PHB2 RBM39 RIPK1 RPL5 RPS16 RPS6 SYNCRIP

Column: 41419_2024_6560_MOESM7_ESM.pdf-12-Unnamed_1
Genes (14): ARG1 CASP14 CCT5 DDX17 HADHB IGF2BP1 KRT2 KRT71 PCNA PRSS3 RCC1 RPS13 S100A9 TGM2

Column: 41419_2024_6560_MOESM7_ESM.pdf-13-Unnamed_1
Genes (20): ACO2 ACTN4 CAD CAPZB CKAP5 DDX5 EIF4A3 EIF4G1 EIF5A ERG IQGAP1 MYL6 NASP PDIA6 PTBP1 RPL13 RPS11 RPS4X SERBP1 WDR1

Column: 41419_2024_6560_MOESM7_ESM.pdf-14-Unnamed_1
Genes (20): ALDOA ASNS CACYBP CSDE1 DSG1 EZR FABP5 FLG2 GMPS HDLBP NUMA1 PFKP PPARD PPIA PRDX2 RPL36 RPL37 RPS28 RPS9 U2AF2

Column: 41419_2024_6560_MOESM7_ESM.pdf-15-Unnamed_1
Genes (22): ATXN2L DHX15 FLG FSCN1 GOLGA3 HAL HNRNPD LARS1 LDHB MTHFD1 MYO1C PDCD6IP PRPF8 PSMD2 RPL17 RPL21 SBSN SLC16A3 SLC25A3 TWF2 VCP XRN1

Column: 41419_2024_6560_MOESM7_ESM.pdf-16-Unnamed_1
Genes (22): ABCF1 ACTR3 ALOX12B ATP5F1B CAPZA1 CTPS1 FAU GDI2 IARS1 MATR3 MDH2 MTPN MYEF2 NSUN2 PIP PRDX5 RAN RPL10 RPL18 RPL9 SPRR3 TOMM40

Column: 41419_2024_6560_MOESM7_ESM.pdf-17-Unnamed_0
Genes (21): AJUBA CDSN CLIC1 COL22A1 ERAP1 ETF1 FBL HRNR KRT6A KRT80 LAP3 OLA1 PEBP1 PXN RPS29 RPS5 RTCB TMEM26 UBAP2L UQCRC2 VDAC2

Column: 41419_2024_6560_MOESM7_ESM.pdf-18-Unnamed_1
Genes (22): ACOT9 ATP5F1C DSC1 EEF1D HSP90B1 MCM7 MRE11 NAMPT PHGDH PSMC1 RPL11 RPL12 RPL37A RPL4 RPS15A RPS17 RPS19 S100A7 SLC4A1 TPI1 TRIP12 UQCRC1

Column: 41419_2024_6560_MOESM7_ESM.pdf-19-Unnamed_1
Genes (23): AARS1 ACTBL2 ANKHD1 ARCN1 CAPN7 CPNE3 CSTA EIF2S1 EIF3D FBXO16 LIMA1 MCM5 PATL1 RAB15 RANBP3 RPL19 RPL23 RPN2 RPS8 SMC3 TARS1 TIPRL TPM3

Column: 41419_2024_6560_MOESM7_ESM.pdf-20-Unnamed_1
Genes (22): CLTC FARSB GGCT GSTM3 H1-2 ISG15 KPNA2 KPNB1 KRT27 LORICRIN MCM3 MIF MPDU1 RPL28 RPL30 RPS20 SDHA SF3B1 TECR TKT UBE2N UBR4

Column: 41419_2024_6560_MOESM7_ESM.pdf-21-Unnamed_1
Genes (19): CDC37 GANAB HBA1 JPT2 KRT31 LRRC59 PA2G4 PCBP1 POF1B RPL27A RPS21 SNX1 SREK1IP1 TPM1 TRIM28 TXNRD1 USP15 XK XPO1

Column: 41419_2024_6560_MOESM7_ESM.pdf-22-Unnamed_1
Genes (19): AP2M1 CALML5 COPG1 CORO1C CTSD DDX3X DDX6 HACD3 IMPA1 KHSRP NUP153 PSMA7 PSMD4 RPL15 RPL35 S100A14 SCGB1D2 TCOF1 XK

Column: 41419_2024_6560_MOESM7_ESM.pdf-23-Unnamed_1
Genes (18): ATP5PO BUB3 DDX39B DNAJA2 EEF1A2 FBLL1 GSPT1 HNRNPD LYZ MAGED2 NCCRP1 PLIN3 RB1CC1 SEC31A STT3A UNC45A YWHAZ ZNF611

Column: 41419_2024_6560_MOESM7_ESM.pdf-24-Unnamed_1
Genes (11): APOD C11orf98 COPB1 GTF2I KIF3A PARK7 RNH1 RPL38 SARS1 SEPTIN9 SRM
